Gene lists read by software from the paper's tables and supplementary files (Rummagene). Names were converted to human gene symbols, whatever the organism studied; row order is not kept.

Genes (108): MAPK11, PLCE1, HSD11B1, APAF1, PDGFRB, PLAT, PML, MGST2, STAT1, PDGFD, GSN, PTGS2, DNMT3A, TGFB2, LAMA1, TRAF1, ALDH1A3, IL6ST, CCNE1, HMOX1, HLA-C, AKT3, TMPRSS2, FGFR1, TWIST2, EPAS1, RARB, ABCB1, RAC2, PBX1, NFKBIZ, PLAU, KAT2B, WNT3, HHEX, PRKCE, TCF7, PLCG2, BID, PAK3, TIAM1, NKX3-1, CXCL8, KIT, WNT5A, TLR4, ZEB1, IGF2, LMO2, CTTN, MAF, FLI1, IL6, FLNC, MRAS, HOXD10, LUM, H2BC12, ARNT2, CASP8, HLA-A, RRAS, CREB3L1, PIM2, ZEB2, DCN, RECK, WNT16, MITF, ARAF, HLA-B, ETV6, STAT5A, PLAUR, TFE3, MMP16, IGFBP3, SP100, LAMA4, SHC3, KITLG, FLNB, ITGB7, PMAIP1, FZD9, CD40, GSTM4, NGFR, EIF2AK2, ETV7, TNC, FZD7, MAPK3, H2BC21, PAK6, NAT1, ACTN4, MMP2, HOXA10, TIMP3, FGF2, FZD4, SDC4, GSTM3, VIM, PPARG, KDM6A, FGF13
Column: 41598_2017_19010_MOESM15_ESM.xlsx-ZsG_vs_LN1-Unnamed_197
Caption: and interactions with the extracellular matrix (ECM) than ZsG cells (Supplementary Tables 7A and **7B**)  Supplementary table 7B

Genes (203): TLN2, COX6B2, PTGS2, CTTN, H2BC12, COL3A1, PRKCD, CREB3L1, MAOB, PML, CYBA, MAPK3, KDELR3, SHC3, HLA-B, TLR4, APOL1, CACNG7, PKN1, SP100, ITGB7, ATP6V0A4, ARHGEF26, SGCB, NTRK2, FZD7, JAK2, ITGA4, NEDD4, GRIN2D, NKX6-1, APBB1, PDE4A, MX1, ITCH, COX7B2, CXCL8, MAF, SEPTIN6, HLA-A, ATP6V0E2, HNF4G, CXCL1, CLDN9, GNG4, TNFAIP3, ADCY6, ACP5, FZD9, ATP6AP1, CACNG8, VIM, PLA2G4C, ITGA1, PRKCE, KAT2B, CCNE1, EEF1A2, CASP7, TGM2, PAX6, AP2A2, RRAS, APAF1, GABRA2, TP53INP1, EIF2AK2, ICAM1, GABRA3, AKT3, TLR3, CD40, CALR, IL6, NCAM1, ITGB2, COL5A2, FLNB, PRKCQ, HHEX, RPA4, PDIA4, LAMA4, COL5A3, C1R, RYR1, KRT18, TRAF1, NXT2, DYNC1I1, CD8A, STAT5A, PDE2A, PLCB4, WNT3, PLA2R1, ITGA7, IRAK2, DLG4, NCF2, PDE7B, CACNB3, IL11, RAC2, RPS6KA2, ACTN4, NECTIN2, LAMP2, GNB5, FYN, RNASEL, FZD4, BNIP3, GNAO1, FANCF, MACROH2A2, NRP1, RAG1, APOE, SERPINE1, SPN, TNFRSF14, IL18R1, TCIRG1, UBA7, PINK1, ALOX5, ARAF, BACE1, CASP8, SERPINB1, PYCARD, PSEN2, GATA3, H2BC21, APH1B, TMPRSS2, RELB, CPE, TRIM21, CORO1A, GRIN3B, SELPLG, PTAFR, NCSTN, MYD88, WNT5A, MAPK11, LAMA1, DNAI1, RORA, GNG11, GYPC, ADCY7, IL1R1, GPSM1, PDGFRB, UCHL1, HLA-C, CSF1, ADA, C1S, NR5A2, MRC2, BDNF, CACNA2D4, CD81, ATP6V1E1, ITGA11, LRP1, TH, DNM1, KDELR1, BID, SERPINB9, PKN3, IL2RG, IKBKE, TUBB2B, PLCG2, MARCKSL1, TGFB2, COL5A1, IL7R, STAT1, FPR1, THBS3, SPHK2, COL1A2, POLD4, PRKAA2, TNFRSF11A, FLNC, CLDN23, KSR1, PPARG, WNT16, CTSS, MRAS, TCF7, ICA1, NOD2, COL1A1
Column: 41598_2017_19010_MOESM15_ESM.xlsx-ZsG_vs_LN1-Unnamed_199
Caption: and interactions with the extracellular matrix (ECM) than ZsG cells (Supplementary Tables 7A and **7B**)  Supplementary table 7B

Genes (139): CAMK2D, STK11, EDN1, INSR, HSD17B8, TBP, HDAC3, FZD6, ACSBG2, TAF5, CHEK2, RAB3A, CAMK2B, CYP1A1, NOTCH1, COL4A1, LPAR3, HSD11B2, ORC2, SFRP1, TEAD4, IL6R, RAPGEF5, CISH, NR1D1, INHBE, CPLX1, SERPINB5, YWHAE, PRKX, EIF4E, THEM4, RPS6KA1, FKBP4, SCD5, MED16, IL12RB2, VDAC3, RPS6KB2, SPRY4, CDC25C, CCND2, FGFR4, TAF7, PDHA1, FGFR3, CAMKK1, MAPK10, MAPKAPK3, EIF4EBP1, TAF9, ADCY9, ITGA10, GHR, TBPL1, RXRB, CDS1, RAC3, SLC27A5, FKBP5, E2F5, ESR1, GNA15, SPP1, KCNB1, FZR1, CDC20, PER1, PIK3CB, SFN, F2R, EEF2, CFTR, ATP6V0B, PLA2G12A, GAB2, CLTB, RUVBL1, SESN1, SPRY2, SOCS7, CCNB1, AKR1D1, PGAM5, PPP2R5D, LPAR2, UGT1A6, MAD2L1, SOX2, E2F2, EIF4B, ZMAT3, SESN2, HMMR, PLK1, MLST8, STEAP3, MYC, APC2, NF2, FOXO3, PFKM, PITX2, PIAS4, CAB39L, GUCY1A1, TICAM1, GADD45B, PERP, SLC27A6, HMGCR, PTTG1, WNT10B, COL2A1, RAPGEF6, DBF4, SKP2, CDC37, HSD17B1, TAF11, BUB1B, CTNNBIP1, SKP1, ATP6V1E2, ECSIT, ARRB2, SPRY1, MCL1, NPAS2, PLA2G4E, RPS6, GTF2H4, TP73, CCNA2, DDIT4, TYK2, STK3, IL20RA, GABRG2
Column: 41598_2017_19010_MOESM15_ESM.xlsx-ZsG_vs_LN1-Unnamed_201
Caption: and interactions with the extracellular matrix (ECM) than ZsG cells (Supplementary Tables 7A and **7B**)  Supplementary table 7B

Genes (86): LPAR3, EIF4EBP1, DDIT4, BUB1B, RXRB, MYC, CCND2, ORC2, RUVBL1, INSR, SKP2, SLC27A5, MAD2L1, PLK1, SCD5, RPS6, ACSBG2, YWHAE, MAPKAPK3, CDS1, CAB39L, CHEK2, PRKAR1B, PLA2G4E, FOXO3, PGAM5, CTNNBIP1, PDHA1, STK11, EIF4B, APC2, ESR1, SKP1, MLST8, LPAR2, RAPGEF6, RAC3, FZD6, SOX2, SFRP1, ARRB2, NOTCH1, CAMK2D, RAPGEF5, FGFR3, SFN, ADCY9, TEAD4, MED16, PIAS4, CCNA2, NF2, RPS6KA1, CCNB1, CAMK2B, DBF4, PRKX, E2F2, TICAM1, MAPK10, CISH, CDC25C, FKBP4, PLA2G12A, FGFR4, HDAC3, FZR1, ECSIT, FKBP5, E2F5, TP73, PTTG1, SLC27A6, F2R, GRK6, IL6R, PIK3CB, CDC20, RPS6KB2, EIF4E, GAB2, SOCS7, STK3, GADD45B, WNT10B, EDN1
Column: 41598_2017_19010_MOESM15_ESM.xlsx-ZsG_vs_LN1-Unnamed_203
Caption: and interactions with the extracellular matrix (ECM) than ZsG cells (Supplementary Tables 7A and **7B**)  Supplementary table 7B

Genes (143): PRKAR1B, POLR1C, PIAS4, HNRNPA3, STK11, WNT10B, PIK3CB, NOTCH1, YWHAE, ODC1, PRPF8, THOC3, UBE2G2, RXRB, NF2, PABPC3, PYM1, INSR, ATG4D, TOP3A, RAC3, ABCA12, SNRPD1, NEIL2, ARRB2, ORC2, GSS, ICAM3, GTF2H4, PLK1, SKP1, CISH, RAD23A, CDC20, GCLC, SNU13, RPS6KA1, MED16, CAMK2D, POLR2H, STK3, KLHL13, CYP1A1, UBE2G1, IL6R, EIF4EBP1, UCK2, SRSF7, HDAC3, STEAP3, MAPK10, NAA38, POLR3G, PELO, LSM4, BUD31, ESR1, CAMK2B, GADD45B, UPP1, EME1, ENDOG, ADCY9, LSM2, TNFRSF10A, LSM7, MID1, TP73, SOCS7, RFC4, UGT1A6, CDC25C, FZR1, PMS2, SFN, MYC, E2F2, EIF4E, IL18, ATG4C, RPS6KB2, CDS1, TEAD4, RPA1, SNRPE, CHERP, PDHA1, EDN1, CASP6, UPF1, CDC34, CHEK2, ZMAT3, GRK6, CCNA2, RBM8A, E2F5, GLUD1, CNTN1, PPIL1, SESN1, PLA2G4E, SERPINB5, GAB2, BUB1B, FOXO3, APC2, SF3B5, ETF1, FLAD1, NTHL1, MAD2L1, ADH5, IMPDH2, CCNB1, GLUD2, NCAM2, PPP2R5D, CUL7, FZD6, IMPDH1, FIP1L1, PRPF4, CFTR, DBF4, PTTG1, GSTP1, SOX2, RNASEH2A, CCND2, SRM, TXNL4A, RPS6, SESN2, TICAM1, PGAM5, POLR2E, OCLN, ABCG1, PERP, KEAP1, PRKX, SKP2
Column: 41598_2017_19010_MOESM15_ESM.xlsx-ZsG_vs_LN1-Unnamed_205
Caption: and interactions with the extracellular matrix (ECM) than ZsG cells (Supplementary Tables 7A and **7B**)  Supplementary table 7B

Genes (110): GLUD1, NUDT2, GLUD2, CAMK2D, ADSL, POLR1E, CA5B, RPA1, NT5C, RPS6KB2, PAPSS1, MLST8, CAD, DDIT4, CCNB1, FZR1, GART, GLUL, WNT10B, PRPS2, PLA2G12A, RPS6KA1, POLR3G, STK3, RAD23A, E2F5, POLR1C, BUB1B, ACSBG2, MAPK10, APC2, RAPGEF5, NME2, CDC20, DCTPP1, F2R, PDE5A, CHEK2, NUDT16, RAC3, ADCY9, SLC27A5, FZD6, PGLS, PTTG1, PIK3CB, RPS6, ENTPD1, NF2, UCK2, LPAR2, APRT, CCNA2, SOX2, SFN, CAMK2B, GFUS, NTPCR, TP73, ORC2, NME1, POLR2D, SCD5, DHODH, TEAD4, RXRB, SKP1, LPAR3, RNASEH2A, MAPKAPK3, PFKM, FGFR3, PLA2G4E, GUCY1A1, FGFR4, CA12, EIF4B, UPP1, CYB5R1, POLR1B, FOXO3, PPP2R5D, MYC, GAB2, POLR2E, MAD2L1, SLC27A6, EIF4EBP1, TXNRD3, STK11, CAB39L, CDC25C, PLK1, RFC4, IMPDH2, POLR1H, NT5M, CCND2, E2F2, GTF2H4, EIF4E, POLR2H, IMPDH1, INSR, SKP2, RAPGEF6, YWHAE, PRKX, GADD45B, DBF4
Column: 41598_2017_19010_MOESM15_ESM.xlsx-ZsG_vs_LN1-Unnamed_207
Caption: and interactions with the extracellular matrix (ECM) than ZsG cells (Supplementary Tables 7A and **7B**)  Supplementary table 7B

Genes (84): EEF2, UQCR10, SPP1, EIF4E, EDN1, EIF4EBP1, WNT10B, UQCR11, SFRP1, IL6R, FZD6, THOP1, IL20RA, CYC1, ESR1, SOCS7, ATP6V1E2, PPP2R5D, UQCRQ, PDHA1, ATP6V0B, COL4A1, COX10, GHR, HSD11B2, SPRY1, CAMK2B, RAC3, SFN, ATOX1, ITGA10, ADCY9, CCND2, RAPGEF5, HMMR, FOXO3, GUCY1A1, NOTCH1, PGAM5, CPLX1, CTNNBIP1, GAB2, CLTB, STEAP1, PRKX, CAMKK1, ARRB2, FGFR4, GRK6, SKP1, RPS6KB2, APC2, HMBS, TYK2, COX8A, RPS6, COL2A1, SPRY4, COX4I1, PIAS4, PIK3CB, RAB3A, PLA2G12A, PLA2G4E, CAMK2D, NR3C2, MYC, IL12RB2, SPRY2, UQCRC1, RGS2, FGFR3, RUVBL1, NLN, EPRS1, PPOX, GABRG2, INSR, MAPKAPK3, UGT1A6, CISH, COX7C, MAPK10, HMOX2
Column: 41598_2017_19010_MOESM15_ESM.xlsx-ZsG_vs_LN1-Unnamed_209
Caption: and interactions with the extracellular matrix (ECM) than ZsG cells (Supplementary Tables 7A and **7B**)  Supplementary table 7B

Genes (316): FARSA, ABLIM1, KARS1, EIF3E, CDC34, MRPS2, E2F5, POP1, PABPC3, NTN1, XBP1, PGAM5, ITGA10, ACAT1, HSPA9, CA5B, MCOLN1, INSR, MRPL18, KEAP1, CPLX1, RUVBL1, GEMIN5, RXRB, FZD6, GLUD1, UPF1, MRPL13, APC2, VARS2, CDC20, MRPS7, PSMB6, FARS2, RPSA2, SRSF7, PPIL1, RPL13A, RPL31, ELAC2, RPL6, SEMA3F, SLC27A6, EIF3G, RPL3, QRSL1, GLUL, LSM2, COL4A1, IL12RB2, MRPL3, GADD45B, PRPF4, TFAP4, NEU3, PLA2G4E, RAN, F2R, HARS1, SOCS7, MAD2L1, RAC3, GLUD2, FARSB, EIF4E, PLK1, FOXO3, ZCCHC7, THOC3, ARRB2, SCD5, RPS10, LSM4, CA12, GEMIN6, SGMS2, ADCY9, PIK3CB, MYC, RPS6, OCLN, YWHAE, POLR3G, POLR1C, TNFRSF21, PIGV, ME2, DPM2, MRPS18A, RHOD, EXOSC8, RPL10A, ALDH7A1, MRPL11, PSMB1, FGFR4, MRPS21, VPS25, RPL13, MAN2A1, LAPTM4B, EIF2S2, RPLP0, LDHB, FGFR3, EIF2B3, CAMK2D, SH3GL1, MRPL35, SRGAP3, HAGHL, EXOSC9, EIF4EBP1, SF3B5, INHBE, XPO5, CERS6, ARFGAP2, GABRG2, EPN3, PDE5A, PGAP1, UBA52, RAE1, HMMR, SPP1, RPS2, YARS2, SLC27A5, GATB, RPS27A, LPAR3, FZR1, MRPL36, AP3S2, VDAC3, AP1B1, NUP160, PITX2, RAB3A, MAPKAPK3, TYK2, PPP2R5D, CLTB, HSPA4L, HDAC3, TNFRSF10A, GALNT5, SPRY1, FH, RPS15, IL18, SNU13, ATP6V1E2, LSM7, RPS6KB2, SNRPE, CNTN1, POP7, PDCD4, F12, CISH, SMPD2, GEMIN8, AQP1, MARS2, ARHGEF4, BNIP1, NOTCH1, SKP1, SNRPD1, CHERP, THOC5, STRAP, PYM1, RPS14, ESR1, DCPS, F2RL1, MRPS9, PRKX, RPL8, TOB1, CTSC, EIF3C, RPL27, STX10, TXNDC5, ASAP3, MAPK10, EIF3H, WASF1, GRK6, HSPD1, EEF1A1, UBQLN4, NAA38, LPAR2, POLR2H, PLXNB1, MRPL16, DPM3, RBM8A, ATP6V0B, PDHA1, GEMIN4, IARS1, RABEP1, RGS2, WARS2, GHR, RPL34, CNOT6L, IL6R, MRPL2, WNT10B, ICAM3, MRPL24, MRPL12, TXNL4A, POLR1H, PIN1, CCNA2, RPS24, RPL18A, CHMP7, NUDT16, TUBB, CTNS, YARS1, RPL9, EIF1AX, MID1, RPP40, EIF4B, GAB2, RPL17, SFRP1, CUL7, THOC6, POLR1E, PIGL, POLR1B, SLC38A1, KCNB1, MRPS15, RPL14, POP5, HAP1, BAIAP2, AP1S3, NCAM2, MRPL4, SKP2, GJA1, UBE2G2, NUP88, GUCY1A1, RPS4Y1, NUP43, LIMK2, PIAS4, POLR2D, SUMF1, ACSBG2, DNAJB1, PTGS1, KLHL13, EPRS1, MED16, EXOSC4, RPL15, SPRY4, IL20RA, CCNB1, TP73, ST3GAL3, MRPL14, SLIT2, CDC25C, RPL23, MRPL10, RPP21, EDN1, NARS2, BUD31, TICAM1, MRPS6, LARS1, UBE2G1, RAD23A, RPS6KA1, SPRY2, PLA2G12A, CTNNBIP1, RPL36, MRPS10, GNA15, CCND2, POLR2E, MRPL34, CAMK2B, PARVB, PARS2, UBXN6, HARS2, GRIN3A, COL2A1, RPL29, ITGAE, SEC24B, PRPF8, HNRNPA3, MRPL32, RNF125, KCNQ5
Column: 41598_2017_19010_MOESM15_ESM.xlsx-ZsG_vs_LN1-Unnamed_211
Caption: and interactions with the extracellular matrix (ECM) than ZsG cells (Supplementary Tables 7A and **7B**)  Supplementary table 7B

Genes (357): NT5M, MRPL11, LAPTM4B, CAMK2D, GHR, MPST, ATP5F1D, GLUD2, NDUFA2, POLR1E, CLTB, MED16, GART, ECHDC1, EIF4B, AHCY, SUMF1, UGT1A6, RAPGEF5, LYPLA1, ECI2, ALDH7A1, LIPT1, FOXO3, RPL3, GCAT, ADH5, RPS24, PGAP1, PTGS1, RPL29, CYB5R1, PRPS2, ENTPD1, SELENOI, NDUFV3, SHMT1, KCNE2, NME2, ATP5MF, MTHFD1L, UQCRQ, RPS15, PGLS, NDUFA11, NDUFA7, HMOX2, ATP5ME, APRT, PERP, FH, RGS2, MIF, RPS6, FZD6, PDE5A, PLA2G4E, COX4I1, HADH, ADSL, GPD1L, MPV17L2, UBA52, RPL15, MRPL35, GSS, CCNA2, RPL13A, RPL17, PDXP, PSAT1, COX10, POLR2H, MRPL3, EIF4EBP1, PDHA1, HMGCR, MCOLN1, PPOX, CAMK2B, SESN2, MRPL4, MRPL18, EEF2, KYAT1, NUDT2, GCDH, KYAT3, LIAS, SLC19A2, OXCT1, GLUL, POLR1C, PNLIPRP3, ODC1, MAN2A1, RPL18A, MCEE, DCXR, PNPLA4, ATP5F1B, ATP5F1C, PAPSS1, MRPL16, MRPL2, CDS1, RPE65, SLC27A5, NIT2, ACSS3, ITGA10, TBPL1, TP73, PYCR1, MRPS9, COQ3, PIGV, PSMB1, CCND2, MRPS15, GOT2, MRPL14, SAT2, IL6R, DHODH, GSTP1, PDSS2, UQCR10, MLST8, DDIT4, NDUFV1, EIF4E, NNMT, F2R, MRPS18A, RPS6KA1, RXRB, STK11, BCAT1, SCLY, MRPS6, METTL2B, GTF2H4, UQCR11, NDUFB10, SLC5A6, DCTPP1, CYC1, LPAR2, ATP6V1E2, PEMT, TBP, MARS2, CYP2U1, RPL27, CTNS, UCK2, PIK3CB, IMPDH1, NDUFS8, HMBS, ACAT1, MYC, SCD5, IMPDH2, PPP2R5D, SPP1, SHMT2, NDUFB9, KHK, HAGHL, PFKM, SFN, PNPLA6, MRPL12, MRPS10, CYP1A1, NDUFAB1, CCNB1, STX10, ADCY9, POLR3G, STEAP3, AASS, GUCY1A1, INSR, ASNS, MECR, MRPL10, SESN1, GOT1, DPM2, RPL10A, CA5B, POLR2E, ESR1, MVK, PRKX, MRPL32, CA12, PEX7, CAMKK1, TAF5, RPS10, AQP1, ZMAT3, CAD, PSMB6, CKMT1A, MRPS2, ALDH1A1, ELOVL6, RPS2, MRPS7, FGFR3, COASY, EPRS1, POLR1H, AKR1A1, UST, MAPKAPK3, ATP5MC1, LDHB, ARRB2, NME1, ACOT7, CTU2, RAC3, RPL14, MRPL34, LPAR3, RPL36, POLR2D, RPLP0, SRM, COL2A1, ATP5MC3, DOT1L, HYAL2, RPL8, CHEK2, POLR1B, AOC2, CYP27B1, GFUS, TXNRD3, MRPL13, RPS14, RPL34, FKBP4, NT5C, HSD11B2, LTA4H, NDUFS5, RPS6KB2, RAB3A, RPSA2, CFTR, MCAT, NOTCH1, NTPCR, SGMS2, THEM4, RPS27A, ECSIT, MPV17, AP1B1, GPT2, NDUFS6, NUDT16, NDUFS2, COX7C, COL4A1, NDUFS3, GALNT5, MOCS2, STK3, TAF7, RPS4Y1, YWHAE, PIGL, RPL13, MRPS21, NDUFS7, PDSS1, NDUFB7, GNA15, UPP1, FGFR4, AP1S3, HSD17B1, MAPK10, MCCC2, ATP6V0B, PNPO, CTSC, PPA2, NAPRT, GCLC, GAB2, PEX5, PRKAR1B, GATB, ATP5PO, NUDT12, COX8A, PCCB, SLC3A2, WNT10B, NEU3, TAF11, FLAD1, PLA2G12A, ACSBG2, BDH1, BNIP1, SERPINB5, DPM3, FKBP5, SLC27A6, ST3GAL3, NDUFS4, AP3S2, MCL1, ATP5PB, GADD45B, CAB39L, CDC37, RPL9, TAF9, ME2, HDAC3, SDR16C5, RPL31, RPL23, QRSL1, MRPL36, TECR, PANK3, EDN1, VDAC3, RPL6, GLUD1, BCAT2, HSD17B8, UQCRC1, PSPH, SMPD2, PEX16, CERS6, AKR1D1, AMD1, NDUFA13, SLC19A1, CHSY3, MRPL24, COL12A1
Column: 41598_2017_19010_MOESM15_ESM.xlsx-ZsG_vs_LN1-Unnamed_213
Caption: and interactions with the extracellular matrix (ECM) than ZsG cells (Supplementary Tables 7A and **7B**)  Supplementary table 7B

Genes (173): SPRY1, RAC3, MRPL24, NOTCH1, RPL34, MRPL3, SNU13, OCLN, WDR3, RPL17, TICAM1, HDAC3, PIAS4, MRPL2, PTGS1, RPL23, FZR1, F12, ESR1, MRPL18, RAET1G, TEAD4, MRPL35, ASAP3, RPS2, RPL13A, KLHL13, MRPL16, MRPL13, STK11, TNFRSF21, UTP15, NCAM2, UBE2G2, LIMK2, MRPS15, PLA2G4E, MRPL14, NOB1, RAN, GRK6, CLTB, POLR1C, CAMKK1, CUL7, PIN1, MRPS10, MAPK10, RIOK1, PGAM5, ADCY9, RPS24, IL18, IMP3, IL20RA, WNT10B, UBA52, NF2, SOCS7, RPL3, RPL18A, RPL27, ITGA10, POP5, RPL36, RABEP1, RPSA2, APC2, SPRY4, RAET1E, MRPL34, VPS25, RPL8, POLR2E, INHBE, STK3, PRKX, MRPL36, GAB2, RPS15, MYC, RPP40, ATP6V1E2, MRPS21, YWHAE, RPL9, POP7, REXO1, RPS4Y1, GAR1, RPL13, ARRB2, TNFRSF10A, MRPS6, RPLP0, RPL31, IL6R, CDC20, TP73, CCND2, GUCY1A1, CDC34, MRPL4, COL4A1, CASP6, WASF1, MRPS9, SOX2, TYK2, HSPA4, TAF9, EDN1, POP1, MICA, COL2A1, ARFGAP2, TREM2, SPRY2, RPL29, KEAP1, TCOF1, FGFR4, POLR2H, RXRB, WDR36, MRPL11, EPN3, ENDOG, RPL15, MRPL10, RPL6, TUBB, POLR3G, CNTN1, RPS27A, SKP1, RPS10, GHR, MRPL12, PIK3CB, MID1, FGFR3, HMMR, RNF125, RPL14, MED16, FZD6, IMP4, CHMP7, SKP2, ICAM3, SH3GL1, SPP1, ATG4D, ATG4C, CDS1, MRPS7, MRPS2, CISH, UBE2G1, ACSBG2, PRKAR1B, MRPS18A, FOXO3, RPS6, RPL10A, RPS14, MRPL32, RPS6KB2, ATP6V0B, IL12RB2, GADD45B, F2R
Column: 41598_2017_19010_MOESM15_ESM.xlsx-ZsG_vs_LN1-Unnamed_215
Caption: and interactions with the extracellular matrix (ECM) than ZsG cells (Supplementary Tables 7A and **7B**)  Supplementary table 7B

Genes (58): SUPT3H, WNT10B, MLLT1, RPS6, HDAC3, GAB2, PIK3CB, CDC25C, FGFR3, ASPSCR1, MRPS18B, SPRY2, TBP, RXRB, CEBPA, FZD6, CYP1A1, SKP2, MLLT3, MCL1, RPS6KB2, CAMK2B, RAC3, E2F2, ESR1, CAMK2D, VDAC3, YWHAE, SERPINB5, CCND2, DDIT4, JUP, PDCD4, GTF2H4, NOTCH1, APC2, TFAP4, FH, ADH5, GSTP1, KYAT1, NUPR1, UGT1A6, TCF3, FOXO3, DOT1L, CCNA2, EIF4B, COL4A1, CDC20, MEIS1, LDB1, EIF4EBP1, PRKX, MAPK10, TBPL1, KYAT3, MYC
Column: 41598_2017_19010_MOESM15_ESM.xlsx-ZsG_vs_LN1-Unnamed_217
Caption: and interactions with the extracellular matrix (ECM) than ZsG cells (Supplementary Tables 7A and **7B**)  Supplementary table 7B

Genes (141): TOP3A, FZD6, UBE2G1, IL6R, NDUFS4, COX7C, TCF3, CHEK2, INSR, CDK5R1, UBE2G2, FAAP100, NDUFB7, RPS6KA1, COL4A1, ARRB2, WASF1, JUP, SKP2, PER1, POLR2D, RPA1, TAF5, ITGA10, ATP5F1D, COL2A1, NDUFB10, POLR2H, XBP1, RANBP3, TNFRSF10A, POLH, OCLN, SLC29A1, PIK3CB, CAMK2B, UQCR10, EEF1A1, NUCLEOLIN, MAPK10, IL12RB2, PLA2G4E, WNT10B, RAC3, ATP5PO, TUBB, PTMA, UQCR11, MYC, CCND2, THOP1, GJA1, CCNA2, TYK2, NDUFS7, HTRA2, ATP5PB, DNAJB1, GRK6, UQCRC1, TP73, NDUFA7, CYP27B1, NDUFS5, ATRIP, NDUFV3, NOTCH1, POLR1C, HSPD1, CEBPA, RACK1, VDAC3, DSP, ATP5MC1, KPNA2, EIF3H, CFTR, EME1, GRIN3A, NDUFA2, ATP6V1E2, APC2, ADCY9, COX4I1, MAD2L1, YWHAE, MACROH2A1, NDUFAB1, IL18, POLR3G, FANCE, C1QBP, ENTPD1, ATP6V0B, HSPA9, CLTB, RAN, BUB1B, NCAM2, CAMKK1, ATP5F1B, COX8A, TBP, CSK, TICAM1, NDUFB9, SKP1, ATP5F1C, SNRPD1, PTTG1, CYC1, E2F2, NDUFS3, RAE1, CDC20, F2RL1, TERT, NDUFS6, NDUFA11, NDUFV1, ATP5MC3, POLR2E, SRSF7, EIF3E, TBPL1, HDAC3, NDUFA13, SEPTIN1, PKP2, NDUFS8, HAP1, CAMK2D, CDC34, GNA15, NDUFS2, H2AZ1, PRKX, GABRG2, GUCY1A1, UQCRQ, PMS2
Column: 41598_2017_19010_MOESM15_ESM.xlsx-ZsG_vs_LN1-Unnamed_219
Caption: and interactions with the extracellular matrix (ECM) than ZsG cells (Supplementary Tables 7A and **7B**)  Supplementary table 7B

Genes (1077): TGFBR2, CREB5, PPP1CB, PRKAA1, GUCY1A1, JAG1, DLG1, CASP7, YWHAH, EXOC2, EGFR, SLC27A1, MAP4K3, RAP1GAP, MYB, ATF4, LAMA1, IL12RB2, YWHAG, HDAC3, PDGFRA, IRS1, COL5A3, MCM7, ACADM, ATP1A1, SOX2, TAF1, DGKG, RPS6, GUCY1B1, GNA11, RYR2, ATG12, ADCY6, PIAS2, ARAP3, MAP2K1, SORBS1, FBXO43, RASSF5, RAB10, TLR4, SMAD5, HDAC2, BIRC2, VEGFB, GLI1, PRKX, ACVR1C, INHBA, UNC13A, CPT1A, CBLB, TRAF6, CYP11A1, DLG2, MCM5, PHKG2, STAT1, RAB5A, PKN2, PARD6A, BNIP3, PLK1, ANAPC5, WNT4, PKN3, FRAT2, CISH, IL7, SMAD7, DNM1L, MECOM, CD82, STAT5B, TCF7L2, PLCD3, VANGL1, RORA, OXTR, PARD6G, UBE2I, DUSP2, TAOK3, STAT2, RHOA, TEAD2, COL4A4, PPP2R2A, PLA2G4C, ATP1B1, CALML3, MAP3K8, E2F5, NR4A1, IL1A, PAK3, PDK1, CAMK2B, GLI2, AXIN1, STX2, CDK7, NCOA2, STMN1, INHBB, EEF2, DGKQ, GNG10, HSPA1A, WTIP, PDHA1, DUSP7, MOB1B, COL4A6, MAPK14, CACNB3, PAK6, CSF3, NOS1, RELB, CASP10, ITGA7, TGFB1, SCNN1A, SMAD2, NTF3, RAB11B, SOCS2, CCNA1, ADCY3, FZD4, FZD2, TH, TF, MED13L, FZD6, SLC2A4, LHB, STRADB, SNAP25, ARRB2, MAGI2, SKP1, TGFB2, SIRT1, DUSP9, SPRY1, PTTG1, WNT7A, CSNK1D, MGLL, TYK2, LAMA2, PKN1, CRK, GABRA2, F2R, MLKL, MYD88, FGF13, ROCK1, CNTF, ABL2, RASGRF1, GYS2, SGO1, MAP2K5, SMC1A, LPAR6, HSD17B8, VEGFA, TFDP2, ECSIT, FADS2, GTF2A2, DVL1, PLA2G6, PRICKLE2, IL2RG, PI4KA, WEE1, MAD2L1, SMO, MAP4K4, CSF1R, PLA2G4A, PIP4K2C, ALOX5, PPP3R1, SESN3, PIK3C3, MED14, MAPKAPK5, SOD2, NPAS2, TP53BP2, PTK2B, RAPGEF1, RAPGEF6, CLTA, ATF2, RRAGC, CREB3L2, TAF10, CCNB1, CXCL2, CCNA2, STK4, FBXW11, MAP2K2, PPARA, SLC2A1, RELA, IL6R, RRAGA, HSD17B1, LEPR, HK2, CDKN1C, LTBP1, PERP, PPP2R1A, GABRG1, SCD, ORAI2, BRAF, NTRK2, EPHA2, PRKCA, NR1D1, TNFSF14, ITGA2B, CASP3, STAT4, PDGFC, DUSP8, SP1, AKT1S1, TAF6, GRIN2A, ATM, SKP2, IL6, SMURF1, CDKN1B, PITX2, STS, STAM2, IL20RA, DCN, CPT1C, CXCL12, AFDN, ITGA2, CDC27, VDAC3, VEGFC, PGK1, MTM1, ATP6V0A4, ATP2A2, INSR, MYLK4, FLNC, PIAS3, NCOR1, PFKP, BAX, TCIRG1, SIPA1L3, VAV2, CLTC, RICTOR, PFN4, CACNG7, PIK3R3, RAB3A, ZMAT3, PLA2G2A, PAK4, COL1A2, CSF1, MAP4K2, ITGA11, GNB5, GPC4, MAP2K4, PPP2R5A, PLAU, MAPKAPK3, GYS1, RRAS, ATP6V0A1, CARD11, IL11, GABRA3, CYP7B1, MED24, CFTR, WNT2B, DUSP10, NFKB2, CRY1, GNB4, HDAC1, CAMK4, HSD11B2, BID, PIP5K1C, MKNK2, CLOCK, IL2RB, GADD45A, FGF5, AP2S1, RAG1, GABRE, NF1, SH2D2A, CTBP1, OSMR, CACNA2D1, ITGA4, CDC14B, PIKFYVE, SHC1, WNT5A, NR1H3, STAG2, INPP4A, PARD6B, EGLN1, PRKAA2, CSNK2A2, CCL5, ETS2, PLAAT3, TLR2, NFATC2, CD36, NTSR1, AGRN, MAPK8IP3, ROCK2, BUB1, ELAVL1, LAMC2, FZD5, GTF2F2, PLCG1, NGFR, IL13RA1, PTK2, BMP2, TP73, GHR, TNFSF11, CYP27A1, ITGB6, KIT, IL13RA2, FOXO1, ACVR1, P2RX7, COL5A2, ITGA6, BIRC3, TNNC2, ANGPTL4, SREBF1, CRTC2, ILK, GNG12, FN1, MRAS, ORC1, GNAS, OCRL, ADCY7, PLK2, SOCS7, ABL1, ANGPT4, SULT1E1, PAK1, TBP, PRKCD, TAF11, MAPK13, BCL3, VASP, BAD, LAMC1, ARNT, ADRB2, RPS6KA2, GRIN2D, NRG1, PFKFB4, CSNK1A1, CCL20, P2RX4, OLR1, ADRB1, RASA3, IFNAR1, NGF, PTGFR, JAK1, GAB2, AKT3, NLK, TEAD4, AXIN2, GABRQ, MEF2C, GTF2H2, TFRC, RPS6KA4, MLST8, MAPK10, UNC13B, HMOX1, DKK1, PIK3CA, KAT2B, PPP2R3A, PAK2, ARRB1, ITGB2, MAD2L2, FZD7, BUB1B, INPP5A, NKD1, PLK4, CDC45, TAF7, IL4R, VDR, ATP2B1, INPP5J, DGKA, COL27A1, COL4A1, CSF2, ACOX2, ME1, ID2, ENO2, SERPINE1, EHHADH, NRAS, SMAD6, PRKAG2, PIAS4, EREG, CSNK2A1, FZR1, SDC1, NSF, MAP3K4, IL1B, TSC2, RAP1B, CCNB2, ATP6V1E2, PTCH1, SPRED1, CD38, MAP3K5, LAMB2, MAPK1, LATS2, ATP6V1F, RBL1, HTR2C, DBF4, KCNB1, PPP2CB, HBEGF, RAPGEF2, SIN3A, INPP5D, CCND3, LEF1, FOXO4, TBC1D1, TAOK1, PLCB2, FYB1, VCAM1, CLTCL1, MED12, CPT2, MMP2, SPHK2, SCNN1B, PFN2, SLC27A4, ERCC2, CD40, DGKI, SIPA1L2, CTBP2, JUN, IFNGR1, CD47, CCNG1, STXBP1, APC2, AKR1C1, ACSL1, CPLX1, GTF2F1, PTPRR, JAK3, CDC25A, RPS6KB1, PIK3C2A, PPP3CB, STAT3, RALA, TIAM1, SENP2, PPP3CA, SRF, PPP2R5B, ATP2B4, RASAL1, HSD17B3, TBK1, MAPKAPK2, MAP2K6, PIP5K1A, RAP1A, MAP3K12, FOSL1, MOB1A, CSNK1G1, PRLR, ACVR1B, PDE1C, P2RY1, E2F4, GUCY1A2, NOTCH3, EDNRB, CTNNA1, MAP2K3, PTAFR, MED16, KL, GTF2H1, FKBP5, UGT1A6, RXRB, ADORA2B, PIK3AP1, DNM2, FLNA, TAF1L, COL5A1, SCP2, PRKD2, CYP2J2, YWHAE, ARAF, PLA2G4B, RASGRP3, LCK, ESR1, PIK3CB, RAC3, ATP6V1H, BMPR1B, CACYBP, WWC1, DAAM2, CXXC4, BCL10, FYN, TAB1, STK3, PPM1D, GNAI3, BTC, CLCF1, ITGA3, MAPK11, CAMKK1, IL22RA1, LPAR3, PDGFB, TP53I3, PPP2CA, NF2, ACTB, HHIP, LAMA4, INPP4B, MAP3K2, ALDOA, RRAGB, GTF2H3, IKBKG, PKMYT1, CCNE1, DDB2, CDS2, TNFRSF10B, YWHAB, CYP1B1, GABRP, CACNA2D3, THRB, FGFR1, PLCB3, RAC2, CBLC, NOTCH1, ATP6V0B, LAMB3, AR, TAF4B, DUSP1, MYC, LIFR, AKT2, AKR1D1, E2F1, CXCL3, CACNA1B, PFKFB3, BPNT2, SPRY4, ATP6V0E2, SRD5A3, SNAI2, RASSF6, COL6A1, ULK3, ANAPC2, PLCE1, THRA, CRKL, COL3A1, AKR1C3, CREB3L1, AP2B1, CPT1B, GABRG2, FZD10, DLG4, COL11A1, PLTP, WNT7B, ATP6V1B1, STRADA, APAF1, STAT6, ITCH, SCNN1G, ATP1B3, STAM, CCNE2, IL1R2, SERPINB5, LIPE, TAF9B, PATJ, SLC8A1, SPHK1, DAGLA, PPARG, PLCB1, TBXA2R, PORCN, ATP6V0C, WNT10B, MCL1, CASP8, RALBP1, DBI, IFNGR2, CACNA1C, FGF2, FBXO5, ITPR2, GTF2H2C, GTSE1, HMMR, SMC1B, TNC, CDC20, ANAPC11, RIGI, HKDC1, COL6A2, PIP4K2B, FST, STIM1, PLA2G12A, PPARD, RAB5B, E2F2, MET, CDKN2C, EIF4EBP1, MAGI1, WNT3, PRKACA, FGFR2, SDC4, EDN1, NCK2, SPRY2, BCL2L1, TAOK2, SULT2B1, TAF5, APOC3, PPIF, GNA12, GNAL, CTNNBIP1, SPRED2, BMAL1, PER1, AP2M1, TCF7L1, LLGL1, EFNA1, WNT9A, CDIPT, PARD3, TRAF1, EIF4B, SOCS5, MAPT, IL6ST, ULK2, HSD11B1, RB1, LAMTOR3, LAMA3, WNT6, RASA1, MMP1, TAB3, GNA15, MLYCD, SPRED3, ADRA1D, IRAK1, CHEK1, NOG, STK11, DAXX, IL7R, SLC16A2, STAT5A, ITGB7, TAF9, PMAIP1, MAP2K7, THBS3, FGF11, FZD9, IL24, EIF4E2, SYNJ2, TRADD, THBS1, SIPA1, BIRC5, AP2A2, S1PR1, FKBP4, ACACB, TAF8, ADIPOR2, LTB, CHRM3, PRKCE, ATP6V0D2, CCND2, RASGRP1, ITGA10, RAPGEF5, IL23A, RIPK1, CDC23, EGLN2, VANGL2, PFKFB2, PLCD1, SLC25A4, TIMP1, IFNAR2, TAF15, FAAH, LDLR, SMAD1, RASA2, ORAI3, IMPA2, CD44, ACSBG2, NAPA, DDIT4, PFKL, ITPR1, MAGI3, BCL2, RASAL2, DNM1, TNXB, CACNA2D4, CSNK1G3, AMOT, PTGER3, TBPL1, COL6A3, ATP6V0D1, CD14, JAK2, PLCB4, BHLHE41, CXCL1, CXCL10, GDF9, IL18R1, GNG4, RALB, GAS1, CACNG8, WNT16, NOD2, SUFU, IRF1, RAB14, PTGS2, PDGFRB, ID4, TAF13, LPAR4, IL1R1, SHISA5, NKD2, STEAP3, RXRA, PRICKLE1, CXCL8, PHLPP2, WNT5B, MAP3K20, SMC3, HSD17B2, RPS6KA3, GNB2, INPPL1, ERC1, CCNH, CDC16, FGF19, IMPA1, ITGAV, SMURF2, STX1B, NCOA1, TCF7, ITGA5, ITGA1, XIAP, GTF2H4, VDAC2, ANAPC4, ACSL4, CTNNB1, ORAI1, CPEB1, TNFRSF11A, PLD2, GTF2IRD1, ADRA1B, CACNB4, VDAC1, PGAM5, IL12A, IKBKB, SPP1, IL21R, FLNB, MAPK8IP1, SLC27A5, GNAI2, CCN2, WNT3A, THEM4, BCL6, RAB23, CAT, SGK1, HSPB1, GABARAPL1, ELK1, CAMKK2, ICAM1, HSP90AB1, PDGFD, CLTB, RASGRF2, PIK3CD, CCL2, CAB39L, BCL2L11, RPS6KA6, IGF1R, LYN, PFN1, SCD5, RUVBL1, SLC27A2, SOCS6, GNG11, TBC1D4, CDC37, PHKB, PLCG2, TRAF2, PXN, ATP6V1E1, TNFRSF1A, AP2A1, RCAN2, CDC26, SRD5A1, HRH1, CALB1, RAC1, ORC3, CDS1, PI4K2B, CBL, ETS1, CFLAR, GADD45B, CAMK2D, ADGRB1, BDNF, ULK1, IL15, CDC42, SFRP1, ORC2, ID1, IGFBP3, MYLK, DRD2, JUNB, PRKACB, TNFSF10, FZD1, CDC25C, FGFR3, CYP1A1, TEAD1, MAPK3, TNFAIP3, SHC3, IRAK4, ADCY9, PPP2R5D, ELOB, KITLG, PTPN11, PFKM, FPR1, ACACA, KSR1, EI24, FZD8, LRP6, BMP8B, INPP1, ACOX3, TNF, CHEK2, PRKCQ, STIM2, GTF2I, TAS2R5, HMGCR, PPM1B, GNAO1, MAP3K11, ITGB4, FBP1, FOXO6, PPP2R2C, SYNJ1, STX3, CACNA1S, COL2A1, SLC16A10, INHBE, TLN2, SOCS1, TICAM1, PIP4K2A, FBXL3, THBS2, ACSL5, DVL3, PIK3C2B, SESN1, MAP3K1, SESN2, INHBC, RYR1, INPP5B, IL15RA, RGL1, DUSP3, ITGB1, EIF4E, MCM2, STAG3, FASN, SFN, MAD1L1, STK36, CSNK1G2, FGFR4, RRAGD, CDK6, TP53, CREB1, PHKA2, CDC7, PLA2G4E, PRKAG1, COL1A1, FOXO3, CCND1, WNT11, CACNG4, PDGFA, HSP90B1, RORC, DVL2, HRAS, DUSP5, GNAQ, RPS6KA1, BMPR2, LPAR1, TBL1X, RPS6KB2, IL20RB, PRKAB2, MMP7, TAB2, RASSF1, SLC27A6, CUL2, RGL2, BAMBI, MAPK7, MAPK8IP2, AGAP2, KAT2A, LPAR2, MAP3K7
Column: 41598_2017_19010_MOESM15_ESM.xlsx-ZsG_vs_LN1-Unnamed_222
Caption: and interactions with the extracellular matrix (ECM) than ZsG cells (Supplementary Tables 7A and **7B**)  Supplementary table 7B

Paper: PMC5792437 (part 32 of 66)
